Source: Rummagene, which extracts columns of genes from supplementary tables. Genes are given as human symbols even where the study used another organism, and not in the table's order.

Genes (797): A2ML1 AAMDC ABCA4 ACACB ACADSB ACOT1 ACSL5 ACTA2 ACTL8 ADAM12 ADAM19 ADAM32 ADAMTS1 ADAMTS9 ADCY5 ADCY8 ADD2 ADGRA2 ADGRF4 ADORA1 ADRA1B ADRB2 AFF3 AGR3 AHNAK2 AKAP12 AKR1B1 AKR1B10 AKR1C1 AKR1C2 AKR1C3 AKR7A3 ALDH1A3 ALDH3A1 ALOX15B ALPP AMBP AMZ1 ANGPTL4 ANKRD1 ANKS1B ANPEP AP3B2 APCDD1 APCDD1L APOBEC3C APOD APOE APOL1 AQP1 AQP3 AR ARHGAP4 ARHGAP40 ARHGEF6 ARL14 ARL4C ASCL2 ATOH8 ATP10A ATP1A3 B2M B3GNT7 B4GALNT2 BAIAP2L2 BARX1 BARX2 BCAS1 BCAS3 BEGAIN BGN BMP2 BMP7 BNC1 BNIPL BOC BPIFB1 BPIFB2 BRINP3 BTNL3 C10orf88 C11orf86 C19orf12 C1QL1 C1QTNF1 C1S C3 C5AR2 CA2 CACNA2D1 CALB1 CALB2 CALML5 CAMK2B CAMP CAPG CAPN9 CARD16 CARD9 CASKIN2 CASP1 CASP14 CBFA2T3 CBY3 CCBE1 CCDC170 CCDC80 CCL2 CCL20 CCL28 CCL5 CCN2 CCND1 CD14 CD70 CD74 CDA CDH11 CDH13 CDH2 CDK12 CDKN1C CDKN2A CDKN2B CDSN CEACAM5 CEACAM6 CEMIP CFAP251 CFB CFH CFHR4 CHAD CHI3L1 CHI3L2 CHRNB1 CHST1 CHST2 CHST6 CIMAP1B CLCA2 CLGN CLIP3 CLPS CLPSL1 CLSTN2 CNTN1 COCH COL13A1 COL17A1 COL1A1 COL27A1 COL4A6 COL5A1 COL5A2 COL6A1 COL6A2 COL7A1 COL9A3 COLEC12 CORO6 COXFA4L3 CPS1 CPT1C CPVL CRABP1 CRIP1 CRISP3 CRLF1 CRMP1 CRYAB CSAG1 CSAG2 CSF1 CSMD1 CST6 CSTA CT83 CTHRC1 CTSB CTSV CX3CL1 CXCL1 CXCL12 CXCL17 CXCL2 CXCL3 CXCL8 CXCR4 CYP4F3 CYP4X1 DAB2 DDX60 DEFB1 DEPP1 DEPTOR DHDH DHRS2 DIO2 DKK3 DLC1 DLG2 DLK2 DMBT1 DMRTA1 DNAJB4 DNER DOCK10 DOCK11 DPYSL3 DPYSL4 DPYSL5 DQX1 DSC3 DSEL DSG3 DUOX1 DUSP6 ECM1 EEIG2 EFEMP2 EGF ELAVL2 ELF5 ELOVL2 ELP2 EMP3 EN1 ENHO ENPP5 ENTPD3 ENTREP1 EPGN ERBB2 EREG ERFE ERP27 ESAM ESR1 EVI2A FABP6 FAIM2 FAM178B FAM24B FAM25A FAP FAT2 FBLN2 FBLN5 FBN1 FBN2 FBXL20 FEZ1 FGF2 FGFBP1 FGFR1 FGFR2 FGFR4 FHIT FHL1 FKBP1B FLNC FLRT2 FLRT3 FMOD FN1 FNDC4 FOXC1 FOXC2 FOXJ1 FOXQ1 FSCN2 FST FSTL1 FSTL5 FXYD6 FYB1 FZD9 G0S2 GABRB3 GALNT15 GALNT16 GAS1 GAS7 GATA4 GATA5 GBP3 GDA GDPD3 GEM GFI1 GJA1 GJA5 GJB2 GJC3 GJD3 GLDC GLIPR1 GLIPR2 GLIS3 GLYATL2 GNA15 GNAL GNAO1 GNG11 GPER1 GPRC5C GPRC5D GPRIN2 GPX2 GPX7 GRAMD1B GRB7 GRIK3 GRIN2D GRM4 GSDMB GSPT2 GSTM1 GSTT1 GUCY1A1 H4C13 HACD4 HAPLN3 HAS2 HERC5 HES2 HES7 HEY2 HHIPL2 HLA-DRB5 HLA-F HMGCS2 HMOX1 HMX1 HOXA7 HOXA9 HOXB13 HOXB2 HOXB4 HOXB5 HOXB9 HSD17B1 HSD17B11 HSD17B14 HSD17B2 HSF2BP HSPB8 HYAL1 ICAM1 IFI16 IFI27 IFI44 IFI44L IFI6 IFIH1 IFIT1 IFIT2 IFIT3 IFITM1 IGFBP3 IGFBP7 IGFL1 IGL IKZF3 IKZF5 IL11 IL1A IL1B IL1R1 IL1R2 IL1RN IL20RB IL32 IL7R INHA INHBA IQGAP2 IRAK2 IRX1 ISG15 ITGA10 ITGA5 ITGB7 ITGB8 ITGBL1 ITPR1 JPH2 KANK1 KCNB1 KCNF1 KCNH2 KCNJ12 KCNK15 KCNK2 KCTD14 KHDRBS3 KIAA1549L KIF1A KLF2 KLHDC7B KLK10 KLK14 KLK5 KLK6 KLK7 KLK8 KLRC2 KRT10 KRT13 KRT14 KRT15 KRT16 KRT17 KRT23 KRT4 KRT5 KRT6A KRT6B KRT6C KRT75 KRT83 KRT86 KRT9 KYNU L1CAM LAMC2 LAMP3 LAPTM5 LARGE1 LARP6 LCE3B LCE3C LCN2 LCP1 LGALS9 LIN7A LINGO2 LOC391322 LONRF2 LOX LOXL2 LOXL3 LPXN LRRC8C LRRN1 LY6D MACROD2 MAGEA12 MAGEC2 MAOA MAOB MAP1B MAP1LC3A MAP6D1 MARCHF3 MATK MDGA1 MED1 MELTF MEST MEX3B MGAM MGAT4C MGP MIA MIEN1 MILR1 MLIP MME MMP14 MMP2 MMP28 MMP7 MMP9 MSLN MT1A MT1E MT1G MTAP MUC5B MUCL1 MX1 MXRA5 MXRA8 MYEOV MYRFL NAALADL2 NCALD NCAM2 NCCRP1 NCOA7 NDUFAF6 NECTIN3 NEURL1 NEUROD2 NFASC NGF NGFR NKAIN1 NKX2-5 NKX3-1 NME7 NMNAT2 NMNAT3 NNMT NOG NPNT NPW NR2F1 NRARP NRCAM NRG1 NRIP3 NRP2 NTF4 NTSR1 NXPH3 OAS1 OAS2 OASL ODF4 OLFM1 OLFML2B OLFML3 OPRL1 ORMDL3 OSR1 OXTR P2RX2 P3H2 PADI1 PADI3 PAK1 PALMD PAPSS2 PCBP3 PCDHB13 PCDHB8 PCOLCE PCP4 PCSK9 PDE10A PDE4B PDGFRL PDZK1IP1 PGAP3 PGBD5 PGF PGM5 PGR PI3 PID1 PIP PIP5KL1 PKP1 PLA2G4A PLAC8 PLAT PLAU PLEKHF1 PLEKHG4B PLIN4 PLPP4 PLTP PMAIP1 PNMT POF1B POPDC3 POU6F2 PPP1R1B PPP1R3C PRDM8 PREX1 PRODH PROM1 PROS1 PRR16 PRSS12 PRSS3 PSMD3 PSORS1C2 PSTK PTGIS PTGS1 PTGS2 PTHLH PTPRH PTPRN2 QRFPR RAB11FIP1 RAB39B RAB42 RAET1E RAET1G RAET1L RAPGEFL1 RARA RARRES1 RASD1 RASD2 RASGEF1B RASSF10 RBM24 RBP1 RBP7 RCN3 RECQL5 RET RFLNA RFLNB RGCC RGMA RGS16 RHCG RHD RIBC1 RIGI RIMS1 RNF152 ROR2 RSF1 S100A1 S100A2 S100A7 S1PR1 SAA1 SAA2 SACK1E SACS SALL4 SAMD9L SATB1 SBSN SCAPER SCARF2 SCEL SCGB1D2 SCGB2A2 SCIN SCNN1G SCUBE2 SCUBE3 SEMA3A SEPTIN3 SERHL2 SERPINA3 SERPINA5 SERPINB2 SERPINB3 SERPINB5 SERPINB7 SERPINE1 SERPINE2 SESN3 SH2D2A SH2D5 SHISA2 SIRPB1 SIX2 SLC13A3 SLC15A3 SLC16A4 SLC25A18 SLC25A24 SLC25A37 SLC2A12 SLC2A3 SLC2A9 SLC35G2 SLC37A2 SLC39A14 SLC39A6 SLC40A1 SLC44A4 SLC44A5 SLC49A3 SLC5A1 SLC7A2 SLFN11 SLIT3 SLITRK5 SLITRK6 SLURP1 SMAD4 SMOC2 SNCG SNPH SNTB1 SNX16 SOD2 SOD3 SOWAHA SOX11 SOX15 SOX2 SOX7 SPARC SPOCK1 SPON2 SPRR1A SPRR1B SPRR3 SRARP SRGN SRPX ST6GALNAC5 ST8SIA6 STAC2 STARD3 STEAP4 STRA6 SUGCT SUSD2 SUSD5 SYNGR4 SYP SYT1 SYT5 SYT8 SYTL2 TAGLN TBX18 TBX2 TBX20 TCAP TCF7 TCN1 TDRD1 TENM2 TEX9 TFF1 TFF3 TFPI TGFB1I1 TGFBI TGM1 TGM2 TH THBD THEMIS2 THRSP TIMP3 TLR2 TM4SF1 TM4SF18 TM4SF19 TMEM156 TMEM91 TMPRSS4 TNFAIP3 TNFRSF10D TNFSF10 TNNC1 TNNI2 TNNI3 TP53I3 TP63 TPPP3 TRIM2 TRIP13 TSEN54 TTYH1 TUBB2B TWIST1 UCHL1 UCN2 UGT2B17 UGT2B28 UNC5B UPK1A UPK2 UPK3B UQCRFS1 VAMP5 VAX2 VCAN VILL VIM VWA7 WFDC2 WNK1 WNK4 WNT11 WNT5A WNT5B WNT6 WNT7A WWOX XAF1 XYLT1 ZBTB7C ZIM2 ZNF28 ZNF462 ZPBP2 ZSCAN31
Column: gb-2013-14-10-r110-S7.xlsx-GSK-MEKi-GSK1120212B_MEKi_LS-SVM_-_RNAseq_SNP6

Genes (1307): A4GALT AAMDC ABAT ABCA12 ABCA3 ABCC11 ABCC2 ABCC3 ABCC4 ABCC5 ABCD3 ABLIM3 ACER3 ACOT4 ACSL1 ACSL4 ACSS1 ACTA2 ACTG2 ACY3 ADAM19 ADAMTS1 ADAMTS15 ADAMTS2 ADD2 ADD3 ADGRA2 ADGRF1 ADGRG6 ADGRL2 ADIRF ADM AFF3 AGPS AGR2 AHNAK2 AKR1B1 AKR1C2 AKR1C3 AKT3 ALDH1A3 ALDH1L2 ALDH2 ALDH3B2 ALDH4A1 ALDOC ALG12 ALG8 ALOX15 AMIGO2 AMOT AMOTL1 ANKH ANKRD30A ANO1 ANPEP ANTXR1 ANXA1 ANXA3 ANXA6 ANXA9 APBA2 APLP1 APOBEC3B APOBEC3C APOD APOL6 APPBP2 AQP3 AR AREG ARFGEF3 ARHGAP18 ARHGAP23 ARHGAP26 ARHGAP29 ARHGDIB ARHGEF28 ARL4C ARNT2 ARRB1 ARRDC4 ARSJ ASH2L ASRGL1 ASS1 ATG5 ATOSA ATP10D ATP1A3 ATP2A3 ATP2C2 ATP6V0A4 ATP6V1B1 ATP7B ATP8B1 ATP8B2 ATP9A AVPI1 AXL AZGP1 B3GALNT1 B3GNT3 B3GNT5 B3GNT7 B4GALNT1 B4GALNT3 BAG2 BAMBI BARX2 BASP1 BCAM BCAS1 BCAS2 BCAT1 BDKRB1 BDKRB2 BET1 BEX4 BGN BICC1 BMAL2 BMERB1 BMP1 BMP4 BMP7 BNC1 BPIFB1 BRD9 BRF2 BRIP1 BST2 BTG2 C14orf132 C1QTNF12 C1orf115 C1orf116 C3 C9orf152 CA12 CA2 CA5B CACNA1D CACNA1H CACNG4 CADPS2 CALB2 CALCOCO2 CALD1 CALML5 CAPG CAPN13 CAPS CASC3 CASKIN2 CASP4 CAV1 CAV2 CAVIN1 CAVIN3 CBS CCDC125 CCL28 CCN1 CCN2 CCND1 CCNE1 CD109 CD44 CD58 CD68 CD70 CD82 CDA CDC42EP3 CDC6 CDCP1 CDH1 CDH13 CDH2 CDH3 CDK12 CDK14 CDK5RAP3 CDK6 CDKN1A CDKN2A CDYL2 CEACAM6 CEP15 CES2 CFL2 CGAS CHAC1 CHDH CHML CHMP4C CHN1 CHRNB1 CHST11 CIART CIBAR1 CIDEB CKB CLCA2 CLDN1 CLDN3 CLDN4 CLDN7 CLIC3 CLIP4 CLMP CLSTN2 CLU CMBL CMTM7 CNIH2 CNKSR3 CNN3 CNTNAP3 COBL COL12A1 COL1A1 COL4A1 COL4A2 COL5A1 COL5A3 COL6A1 COL6A2 COPS8 COPZ2 CORO2A COTL1 COX6C CPA4 CPAMD8 CPD CPE CPT1A CRABP1 CRABP2 CRAT CREB3L1 CREB3L4 CRIM1 CRIP1 CRIP2 CRISP3 CRISPLD2 CSF1 CSF3 CST3 CTNNAL1 CTNND2 CTSB CTSC CTSH CTSL CTSV CUL4B CWC25 CX3CL1 CXADR CXCL1 CYB5R2 CYBA CYBRD1 CYFIP2 CYP1B1 CYP2J2 CYP4F11 DAB2 DAPK1 DCAF10 DCBLD1 DCBLD2 DCPH1 DDAH1 DDHD2 DDIAS DDIT4 DEGS2 DENND1B DENND2D DEPTOR DGAT2 DGKA DHRS2 DHRS3 DKK1 DKK3 DLG5 DLX3 DNAJA4 DNAJB4 DNAJC15 DNER DNM1 DNMBP DOP1B DPYD DPYSL2 DSC2 DSC3 DSE DSG2 DSG3 DSP DST DTX4 DUSP1 DUSP10 DUSP4 DUSP6 DUSP7 DZIP1 ECHDC1 ECM1 EDARADD EDIL3 EDN1 EEF1A2 EEIG2 EFEMP1 EFHD1 EFNB2 EFR3B EFS EGFR EGLN3 EGR1 EHD2 EHF EIF4E3 EIF5A2 ELAPOR1 ELAPOR2 ELF3 ELF5 ELK3 ELL2 ELN ELOVL2 ELP2 EMB EML1 EMP1 EMP3 EMSY ENC1 ENO2 ENPP1 EPAS1 EPB41L2 EPB41L4A EPCAM EPHA2 EPHA4 EPHB6 EPHX1 EPHX2 EPN3 ERBB2 ERBB3 EREG ERMP1 ERRFI1 ESR1 ETNK2 ETS1 ETS2 ETV5 EVA1C EXT1 F2R F2RL1 F3 FABP5 FADS1 FADS2 FAM114A1 FAM120C FAM171A1 FAM171B FAM234B FAS FBLN1 FBN1 FBP1 FBXL20 FBXL7 FBXO32 FCGRT FERMT1 FERMT2 FGFBP1 FGFR1 FGFR2 FGFR3 FGFR4 FJX1 FKBP10 FKBP5 FLVCR2 FMNL2 FMOD FN1 FNBP1L FOS FOSL1 FOXA1 FOXP4 FRMD6 FRRS1 FRS2 FSCN1 FSTL1 FSTL3 FUT3 FXYD5 FYN FZD4 FZD7 GAB2 GABRA3 GABRE GADD45A GAL GALNT10 GALNT14 GALNT6 GALNT7 GAREM1 GAS6 GATA3 GBA2 GBE1 GCLM GDF15 GDPD3 GFRA1 GGT1 GGT5 GGT6 GHR GJC1 GK5 GLIPR1 GLIPR2 GLS GLYATL2 GM2A GNA15 GNE GNG12 GOLM1 GPAT3 GPC4 GPC6 GPD1L GPNMB GPR137B GPR160 GPR176 GPRC5A GPRC5B GPRC5C GPT2 GPX1 GPX2 GPX3 GRAMD2A GRB10 GRB7 GREB1 GRHL1 GSDME GSTM1 GSTM3 GSTM4 GSTP1 GSTT1 GTF2H2 GUCY1A1 GUCY1A2 GUCY1B1 GXYLT2 GYG2 H1-1 H2BC3 H3C10 H3C11 H3C12 H3C3 H4C13 H4C6 HACE1 HBEGF HCAR1 HDAC2 HEATR6 HEG1 HENMT1 HERC6 HERPUD1 HGD HID1 HILPDA HINT2 HIPK1 HLA-A HLA-B HLA-C HLA-DMA HMGCS2 HMOX1 HOXB2 HOXB3 HOXC10 HOXC12 HS6ST2 HSD17B1 HSPA2 HSPA4L HTRA1 HYCC1 ICA1 ICAM1 ID1 ID3 ID4 IDH2 IFI16 IFI27 IFI35 IFI6 IFITM1 IFITM2 IFITM3 IGF1R IGF2BP2 IGF2BP3 IGFBP2 IGFBP3 IGFBP4 IGFBP5 IGFBP6 IGFBP7 IKZF5 IL17RB IL1R1 IL1RAP IL27RA IL6ST IMPA1 INAVA INHBA INPP4B INPP5J INTS2 INTS4 IRAK2 IRF1 IRF6 IRF9 IRX2 ISOC1 ISYNA1 ITGA2 ITGA3 ITGA5 ITGA6 ITGB4 ITGB6 ITGB8 ITPR1 ITPRID2 ITPRIP JAG1 KAT6A KAT6B KCNAB2 KCNK5 KCNMA1 KCNS3 KDM5C KHDRBS3 KIAA0040 KIF13B KIF16B KIF1A KIRREL1 KITLG KLF4 KLF5 KLF6 KLHL2 KLK5 KLK6 KLK8 KLRG2 KREMEN1 KRT10 KRT13 KRT14 KRT15 KRT16 KRT17 KRT19 KRT23 KRT4 KRT5 KRT6B KRT7 KRT80 KRT81 KRT86 KYNU L1CAM LACTB2 LAMA3 LAMB1 LAMB3 LAMC2 LANCL2 LARGE1 LARP6 LASP1 LCN2 LCP1 LDHB LGALS1 LGALS3BP LGALS9 LHFPL6 LIF LIFR LIMCH1 LIPG LIPH LIX1L LLGL2 LMO7 LMX1B LOX LOXL1 LOXL2 LPAR3 LPCAT2 LRIG1 LRP1 LRP5 LRRC3 LSM1 LTBP1 LTBP2 LTO1 LUC7L3 LURAP1L LY6K LYN MAB21L4 MACROH2A2 MAFB MAGED2 MALL MALT1 MAML2 MAMLD1 MAN1A1 MAP1B MAP4K4 MAP7D3 MAPK13 MAPT MARVELD1 MATN2 MB MCAM ME1 MECOM MED1 MED24 MEGF9 MELTF MEST MET MEX3A MFAP2 MFGE8 MFSD2A MGAT4A MGLL MGP MIA3 MICAL2 MID1 MIEN1 MIPEP MISP MLKL MLLT11 MLLT6 MLPH MME MMP14 MMP15 MMP2 MOCOS MPP1 MPP2 MPP7 MPZL2 MRC2 MSL1 MSLN MSN MSX2 MT1E MT1X MTARC1 MTARC2 MTSS1 MUC1 MUC15 MUC5B MUCL1 MX1 MXRA5 MXRA8 MYB MYBL1 MYEOV MYL9 MYLIP MYO1B MYO5C MYORG NABP1 NAT9 NAV1 NAV2 NBL1 NBN NCAM2 NCOA1 NCOA3 NDRG1 NDRG2 NDUFAF6 NDUFC2 NECTIN4 NEDD9 NEO1 NFE2L1 NFE2L3 NFIA NFIX NHERF1 NIBAN1 NIPAL2 NKAIN1 NLRP2 NNMT NNT NOG NOTCH1 NOTCH3 NPNT NPR3 NR4A1 NRARP NRAS NREP NRG1 NRN1 NRP1 NRSN2 NSD3 NT5C2 NT5E NTN4 NUCB2 NUPR1 OAS1 OAS2 OAS3 OASL ODC1 OGFRL1 OLFM1 OLFM2 OPTN ORMDL3 OSBP2 OSBPL6 OSMR OXCT1 P2RX5 P2RY6 P3H1 P3H2 PAAF1 PADI2 PAK1 PAM PAPSS2 PARD6B PARP14 PARP9 PBX1 PCDHB2 PCDHGB1 PCDHGB5 PCGF2 PCOLCE PCP4 PCSK6 PDCD4 PDGFC PDK2 PDLIM1 PDLIM4 PDP1 PDZK1IP1 PEG10 PEG3 PELI1 PER3 PERP PFKFB3 PGAP3 PGCKA1 PGF PGM1 PGM2L1 PHF8 PHGDH PHLDA1 PHLDB2 PHLPP1 PI3 PIGS PIP PIP4K2B PITPNC1 PKP1 PKP2 PLA2G10 PLAAT3 PLAAT4 PLAC8 PLAT PLAU PLAUR PLCB1 PLCB4 PLCE1 PLCH1 PLEK2 PLEKHA2 PLEKHB1 PLEKHF1 PLEKHS1 PLIN2 PLK2 PLOD2 PLPBP PLPP5 PLS3 PLSCR1 PLTP PLXDC2 PLXNA2 PLXND1 PM20D2 PMEPA1 PMP22 PNPLA3 PNPO PODXL POGLUT3 POP4 POPDC3 PPARG PPFIBP2 PPL PPM1D PPP1R1B PPP1R3C PPP2R2C PRAME PREP PREX1 PRICKLE1 PRKAA2 PRKAR2B PRKCA PRLR PRMT6 PRNP PRODH PRR15 PRR15L PRSS12 PRSS23 PRSS8 PSAT1 PSCA PSIP1 PSMB9 PSMD3 PSMD6 PSPH PSTPIP2 PTAFR PTBP2 PTEN PTGES PTGR1 PTPRG PTPRM PTPRU PXDC1 PXDN PXMP4 PYCARD PYGL QPRT QRSL1 RAB11FIP1 RAB25 RAB27B RAB31 RAB34 RAB38 RAC2 RAD51C RANBP6 RAP1GAP RAPGEF5 RAPGEFL1 RARA RARRES1 RASA3 RASD1 RASD2 RBL2 RBMS3 RBP1 RCAN1 RCN3 RDH10 RECQL5 REEP1 REEP6 REPS2 RERG RET RGP1 RHOB RHOBTB3 RHOD RHOV RHPN2 RIPK4 RNASE4 RND1 RND3 RNF144B RNF145 RNF152 RNF19A RNF38 RNF43 ROBO1 ROR1 ROR2 RORC RPS6KA2 RPS6KA5 RPS6KB1 RSF1 RTN4IP1 S100A14 S100A2 S100A3 S100A4 S100A8 S100A9 S100P S1PR3 SACK1A SACK1B SACS SAMD9 SAT1 SATB2 SCCPDH SCGB2A2 SCNN1A SCUBE2 SDC1 SDC2 SDCBP2 SDF2 SDHAF3 SDR42E1 SEC14L2 SECTM1 SELENBP1 SELENOP SEMA3C SEMA4C SEMA7A SERPINA1 SERPINA3 SERPINB1 SERPINB5 SERPINB8 SERPINE1 SERPINE2 SERPINH1 SESN3 SESTD1 SFMBT2 SFN SFRP1 SGCB SGK1 SGK3 SGPP2 SH3BGRL SH3KBP1 SH3RF2 SHISA2 SHOC2 SIDT1 SIM2 SIPA1L2 SIX1 SIX2 SLC12A2 SLC16A1 SLC16A14 SLC16A3 SLC16A5 SLC16A6 SLC16A7 SLC19A2 SLC1A3 SLC1A4 SLC24A3 SLC26A2 SLC27A2 SLC2A10 SLC35A3 SLC38A3 SLC39A11 SLC39A14 SLC39A6 SLC39A8 SLC40A1 SLC41A2 SLC43A3 SLC44A4 SLC45A3 SLC4A11 SLC4A8 SLC52A3 SLC6A14 SLC6A15 SLC7A11 SLC7A2 SLC7A8 SLC9A2 SLC9B2 SLFN11 SLFN5 SLPI SMARCA1 SMC1A SMIM14 SMURF2 SNAI2 SNCG SNF8 SNTB1 SNX16 SOCS2 SORD SORL1 SORT1 SOWAHA SP6 SPARC SPART SPATA20 SPDEF SPHK1 SPNS2 SPOCK1 SPRY1 SPRY2 SPRY4 SPTLC3 SPTSSB SQOR SRARP SRD5A1 SRPX SRPX2 SSBP2 ST14 ST3GAL1 ST3GAL2 ST6GAL1 ST6GALNAC2 ST6GALNAC5 ST8SIA6 STAC STARD10 STARD3 STARD4 STARD5 STAT1 STC1 STC2 STEAP4 STK17A STMN3 STOM STRA6 STS SULF2 SULT2B1 SUSD2 SUSD4 SYCP2 SYDE1 SYDE2 SYK SYNC SYT12 SYT7 SYT8 SYTL2 TACSTD2 TAGLN TBC1D2 TBC1D9 TBX3 TC2N TCEA3 TDRD1 TDRKH TENT5A TENT5C TESK1 TESMIN TFAP2B TFAP2C TFCP2L1 TFF1 TFF3 TFPI2 TGFA TGFB1 TGFB1I1 TGFB2 TGFB3 TGFBI TGFBR2 TGFBR3 TGM2 TH THAP12 THBS1 THBS3 THRA TIMP1 TIMP2 TIMP3 TINAGL1 TINCR TJP3 TLCD4 TLE4 TM4SF1 TM7SF2 TMC4 TMC5 TMC7 TMEM164 TMEM40 TMEM45A TMEM45B TMEM62 TMEM63A TMEM63C TMEM64 TMEM86A TMEM8B TMEM94 TMEM98 TMPRSS2 TMPRSS3 TMT1A TMT1B TMTC1 TNC TNFAIP2 TNFRSF10D TNFSF10 TNFSF15 TNS4 TOB1 TOM1L1 TOX3 TP53 TP53I3 TP53INP1 TPCN2 TPD52 TPD52L1 TPM2 TRAM2 TRIB1 TRIB2 TRIM2 TRIM29 TRIM37 TRIM6 TRIP13 TRPS1 TRPV6 TSEN54 TSKU TSPAN1 TSPAN12 TSPAN13 TSPAN15 TSPYL5 TTC19 TTC39A TTC39B TTYH2 TUBA1A TUBA4A TUBB6 TXNIP UBASH3B UCHL1 UCP2 UGDH UGT1A6 UGT8 ULBP1 UNC13B UNC13D UNC5B UPK3B UPP1 UQCRFS1 URI1 USP18 USP32 VEGFC VGLL1 VIM VSTM2L VTCN1 WFDC2 WIPF2 WLS WNT5A WWP1 WWTR1 XBP1 XPO7 XRRA1 XYLT1 YIPF1 ZBTB38 ZC2HC1A ZDBF2 ZNF229 ZNF347 ZNF486 ZNF506 ZNF512 ZNF552 ZNF570 ZNF584 ZNF625 ZNF649 ZNF652 ZNF689 ZNF703 ZNF704 ZNF738 ZNF750 ZNF772 ZNF813 ZNF91 ZNF93 ZNHIT6
Column: gb-2013-14-10-r110-S7.xlsx-PF-3084014-PF-3084014_RF_-_Exon_array

Genes (834): ABCC3 ABCC5 ABCD3 ABLIM1 ACAA1 ACKR3 ACSL1 ACSL3 ACTL8 ACTR6 ADAM9 ADD3 ADI1 ADIRF ADM ADORA2B AGR2 AHNAK AHNAK2 AKR1B1 AKR1C1 AKR1C2 AKR1C3 ALCAM ALDH1A3 ALDH2 ALDH3B2 ALDH4A1 ALDOC ALG8 AMIGO2 ANK3 ANKRD10 ANP32E ANXA1 ANXA3 AOPEP APLP1 APOBEC3B APOD AQP3 ARHGAP29 ARHGDIB ARL4C ASAH1 ASH2L ASNS ASPH ASS1 ATAD2 ATP1B1 ATP2A3 ATP2B4 ATP2C2 AUTS2 AXL AZGP1 BACE2 BAG2 BAG3 BAMBI BASP1 BCAM BCAS2 BET1 BHLHE40 BIK BIN1 BLTP2 BMI1 BMP7 BNIP3 BNIP3L BPTF BRD3 BST2 BTBD3 BTG3 BUB3 C14orf132 C1orf115 C2CD2 C3 CA12 CA2 CALD1 CALML5 CAMK2N1 CAPG CARD10 CASC3 CAT CAV1 CAV2 CAVIN1 CBR1 CBS CBX1 CCN1 CCN2 CCND1 CCNE1 CCNG2 CD164 CD24 CD44 CD58 CDC42 CDC42EP3 CDC50B CDCP1 CDH1 CDH3 CDK14 CDK19 CDKN1A CDKN2A CDS1 CEACAM5 CEACAM6 CEBPD CEP15 CHN1 CITED2 CKB CLDN3 CLDN4 CLIC3 CLNS1A CLTA CLU CNN3 COL1A1 COL4A2 COL5A2 COL6A1 COTL1 CPD CPT1A CRABP2 CRAT CREB3 CREB3L1 CRELD2 CRIM1 CRIP1 CRIP2 CRISPLD2 CRYAB CRYM CSRP2 CST3 CSTA CTNNAL1 CTSB CTSC CTSD CTSH CTSL CTSV CX3CL1 CXADR CXCL8 CYB561 CYB5A CYBA CYFIP2 CYP1B1 CYP51A1 DAAM1 DCPH1 DCTD DDAH1 DDHD2 DDIT4 DECR1 DEGS1 DENND1B DENND2D DEPTOR DERA DERL1 DHRS2 DHX40 DIP2C DKK1 DNM1 DPYSL2 DSG2 DSP DTX4 DUSP1 DUSP10 DUSP4 DUSP5 DUSP6 EDN1 EEF1A2 EFEMP1 EFHD1 EFHD2 EFNA1 EFNB2 EGFR EGR1 EIF2S3 EIF4EBP1 EIF5A ELF3 ELMO3 ELP5 EMP1 EMP3 ENDOD1 ENO2 EPAS1 EPB41L1 EPHA2 EPHX1 ERBB2 ERBB3 ESR1 ETV5 EVL EXT1 F2RL1 F3 FABP5 FADD FADS1 FADS2 FAH FAM13A FAM174B FANCG FAR2 FARP1 FASN FBLN1 FBP1 FERMT2 FGFBP1 FGFR1 FGFR4 FHL2 FJX1 FKBP11 FKBP4 FMOD FN1 FNBP1L FOLR1 FOSL1 FOXA1 FSCN1 FST FSTL1 FTL FUT8 FXYD3 FXYD5 FZD6 G6PD GADD45A GAL GALNT10 GALNT6 GALNT7 GATA2 GATA3 GBE1 GCHFR GCLC GCLM GDPD3 GGT1 GJA1 GLRX GLS GLUL GNE GNG12 GOLGA7 GOLGA8A GOLM1 GPNMB GPRC5A GPRC5C GPX1 GPX2 GPX3 GRB10 GRB7 GSE1 GSN GSTM1 GSTM2 GSTM3 GSTP1 GUCY1A1 H1-2 H2AC6 H2BC12 H2BC12L H2BC21 H2BC5 H2BC9 H3-3B H3C10 HACD1 HDAC2 HERPUD1 HES1 HIPK1 HK2 HLA-A HLA-B HLA-C HLA-F HLA-G HMGCR HMGCS1 HMOX1 HOMER3 HOXB2 HOXB7 HPCAL1 HSPA2 HSPB1 HSPB8 HTRA1 ID1 ID2 ID3 IER5 IFI16 IFI27 IFI35 IFI6 IFIT1 IFITM1 IFITM3 IFNGR1 IFRD1 IGF1R IGF2BP2 IGFBP2 IGFBP3 IGFBP4 IGFBP5 IGFBP6 IGFBP7 IL17RB IL6ST IMPA1 IMPA2 INAVA INHBB INPP1 IPO5 IRF9 IRS1 IRS2 IRX5 ISG15 ISG20 ISOC1 ISYNA1 ITGA3 ITGB4 ITPRID2 JAG1 KANK1 KAT6B KAZN KDELR3 KDM2A KDM4B KDM5B KIAA0040 KIF14 KLF4 KLK5 KLK6 KMO KMT5B KRT14 KRT15 KRT17 KRT19 KRT23 KRT4 KRT5 KRT7 KRT8 KRT81 KYNU L1CAM LAMB2 LAMB3 LAMC2 LANCL1 LANCL2 LASP1 LCN2 LCP1 LDHB LGALS1 LGALS3 LGALS3BP LGALS8 LIMCH1 LIMK2 LMCD1 LMO4 LOXL1 LOXL2 LPCAT1 LRIG1 LSM1 LXN LY6E MAB21L4 MAFB MAGEA12 MAGEA3 MAGEA6 MAGED2 MALL MAN2A1 MAP1B MAP4K4 MAP7 MARCKS MB MBNL2 MBP MCFD2 MDK ME1 MED1 MED24 MEGF9 MELK MEST MET MFAP2 MGLL MGP MICAL2 MICB MID1 MKNK2 MLLT11 MPC1 MREG MRPS28 MSL1 MSMO1 MSN MSRB2 MT1E MT1F MT1G MT1H MT1HL1 MT1X MT2A MTSS1 MTUS1 MUC1 MX1 MXI1 MXRA5 MXRA7 MXRA8 MYB MYBL1 MYH10 MYL9 MYLIP MYO1B NAMPT NBL1 NBN NBR1 NDC80 NDRG1 NEBL NEDD4 NETO2 NFE2L1 NFIB NHERF1 NIBAN1 NLRP2 NMI NMU NNMT NOTCH3 NPR3 NQO1 NR2F2 NR3C1 NRAS NREP NRIP1 NUCB2 NUPR1 NXN OBSL1 ODC1 OLFML3 OPN3 OPTN OSBPL9 OXCT1 P3H1 P3H2 P4HA1 PAAF1 PADI2 PAM PAPSS2 PARP12 PBK PBX1 PCGF2 PCK2 PCSK1N PCTP PDCD4 PDGFC PDLIM1 PDLIM2 PDZK1IP1 PEG10 PERP PFAS PFDN4 PFKFB3 PGAP3 PGCKA1 PHF11 PHGDH PHLDA1 PHLDA2 PHYH PI3 PIK3R1 PIP PIP4K2B PIR PITX1 PKP1 PLAAT3 PLAAT4 PLAC8 PLAU PLAUR PLBD1 PLCG2 PLEKHF2 PLIN2 PLK2 PLOD2 PLS3 PLSCR1 PLXND1 PMP22 PODXL POMZP3 PON2 POP4 POPDC3 PPFIA1 PPFIBP2 PPID PPL PPP1R3C PPP1R3D PRAME PRELP PRKACB PRNP PRODH PRR15L PRSS23 PRSS8 PSAT1 PSCA PSIP1 PSMB3 PSMB8 PSMB9 PSMD3 PSMD6 PSPH PTEN PTGES PTPRK PTPRU PUM3 PXDN PYCARD PYGL QPRT RAB11FIP1 RAB31 RAB6A RAD21 RAD51C RAI14 RANBP6 RARRES1 RBP1 RBPMS RCAN1 RDX RGS3 RHOB RHOBTB3 RHOD RHOQ RIPK4 RNASET2 RND3 RNF114 RPS11 RPS21 RUNX1 RWDD1 S100A14 S100A2 S100A4 S100A7 S100A8 S100A9 S100P SASH1 SAT1 SATB1 SC5D SCGB1D2 SCGB2A2 SCNN1A SDC1 SDC2 SDF2 SEC14L1 SEC23A SEC61G SEC63 SELENBP1 SELENOP SEMA3C SERPINA3 SERPINB5 SERPINE2 SERPINH1 SFN SFRP1 SGCB SGCE SGK1 SH3BGRL SH3BP5 SH3GLB2 SH3YL1 SHANK2 SHB SHMT2 SHOC2 SIDT2 SIGMAR1 SIK1 SLC11A2 SLC12A2 SLC16A1 SLC16A2 SLC16A3 SLC1A4 SLC20A1 SLC24A3 SLC27A3 SLC29A1 SLC2A10 SLC35A3 SLC39A14 SLC39A6 SLC39A8 SLC43A3 SLC67A1 SLC6A8 SLC7A11 SLC7A5 SLC7A8 SLC9A6 SLCO4A1 SLPI SMAD1 SMURF2 SNAP29 SNX3 SNX7 SOD2 SORBS2 SORD SORL1 SOWAHC SOX4 SOX9 SPARC SPATA20 SPDEF SPHK1 SPON2 SPRY4 SPTSSA SQLE SQSTM1 SRD5A1 SRSF6 ST14 ST3GAL5 ST6GAL1 ST6GALNAC2 STAT1 STC2 STEAP1 STEAP3 STK17A STOM STOML2 SUSD4 SVIL SYBU SYDE1 SYNRG TACC3 TACSTD2 TAP1 TBC1D9 TCEAL9 TENT5A TESK1 TFAP2B TFF1 TFF3 TFPI2 TGFA TGFB1 TGFBI TGFBR2 THAP12 THBS1 THBS3 TIMP1 TIMP2 TLN1 TM4SF1 TM7SF2 TMEM135 TMEM45A TMEM97 TMSB15A TMT1A TNC TNFAIP2 TNFAIP3 TNFRSF21 TNFSF10 TNNT1 TNS3 TOB1 TOM1L1 TOP2A TP53 TP53I3 TPBG TPD52L1 TPM2 TPM4 TRIB2 TRIB3 TRIL TRIM14 TRIM16 TRIM29 TRIM37 TRIP13 TRPS1 TSC22D2 TSC22D3 TSKU TSPAN1 TSPAN13 TSPYL1 TSPYL5 TTC39A TUBA1A TUBA4A TUBB2A TUBB6 TUSC3 TWF1 TXNIP UAP1 UBAP2 UBE2L6 UBL3 UCP2 UGDH UNC13B UPF3B UPP1 UQCRFS1 VAV3 VEGFA VEGFC VIM VOPP1 VTCN1 WIPF2 WSB1 WWTR1 XBP1 ZBTB18 ZHX2 ZNF217 ZNF331 ZNF395 ZNF544 ZSCAN18
Column: gb-2013-14-10-r110-S7.xlsx-Tamoxifen-Tamoxifen_LS-SVM_-_U133A

Genes (9): BCAS1 CDKN2A ERBB2 GRB7 GSTT1 MTAP SMAD4 STARD3 WNK1
Column: gb-2013-14-10-r110-S3.docx-0-Gene
Caption: DNA copy number (Affymetrix SNP6 - EGA accessions EGAS00000000059 and EGAS00001000585), mRNA expression (Affymetrix U1**3**)  Additional file 3: Table S2Processed Reverse Protein Lysate Array (RPPA) intensity data for 70 (phospho)proteins with fully validated antibodies in 49 cell lines. See Supplementary Methods in Additional file 3 for data processing details  Click here for file

Genes (24): ADAM32 BCAS1 CDK12 CDKN2A CDKN2B ELAVL2 ERBB2 FBXL20 GBP3 GRB7 GSTT1 KANK1 MIEN1 MTAP PGAP3 PNMT PPP1R1B RHD SLC25A24 SMAD4 STARD3 TCAP ZNF28 ZNF462
Column: gb-2013-14-10-r110-S3.docx-1-Gene

Genes (26): ADAM32 BCAS1 CDK12 CDKN2A CDKN2B DMRTA1 ELAVL2 ERBB2 FBXL20 GBP3 GRB7 GSTM1 GSTT1 HLA-DRB5 HSF2BP MED1 MIEN1 MTAP NEUROD2 PGAP3 PNMT PPP1R1B RHD SMAD4 STARD3 TCAP
Column: gb-2013-14-10-r110-S3.docx-2-Gene

Paper: PMC3937590 (part 2 of 2)
